Source: Rummagene, which extracts columns of genes from supplementary tables. Genes are given as human symbols even where the study used another organism, and not in the table's order.

Genes (236): SUMO3, MPZL3, NACC1, JPT1, ASMTL, ARMCX3, PPP1R3F, TBCD, NR2E3, SHFL, ARG2, MEGF8, ATF5, KCNAB3, PCNT, LRRC57, ZKSCAN2, TOP1, CEP76, NIP7, CA12, RAB12, ARHGDIA, TRAF3, PCCA, USP9Y, MAGED2, PPIP5K1, BCAS4, CDON, SIRPA, GNPTAB, CABP7, TMPRSS6, ELAVL1, KRT81, TTC19, FBXL14, GLOD4, CAMKK1, SLC39A9, LOC122526780, XRRA1, AP4S1, PLEKHA5, SIAH3, TDRD9, EPB41L1, AMER1, PSMD3, ZNF630, ZNF468, NTHL1, KCNJ4, GOT2, PDXK, HAS1, DNAJA3, SPOP, SPTBN2, TMEM185A, SCYL1, SYNDIG1, DPF1, FAM110A, ACSL4, RSL1D1, TMEM272, REPS2, KPNA3, GEMIN4, ZNF689, SGSH, PLD6, ASPG, SRSF6, PRDM15, PRMT8, CASKIN1, PPFIA3, GDPD1, PRC1, GLG1, SNN, SGSM1, ZNF830, DHDH, CD276, PTGR3, PI4KA, POLR3F, LRFN1, ESRP2, CLMP, PLPPR3, CES4A, SCARB1, PPP1R13B, RBFOX3, SLC17A7, KCNH4, FZR1, DENR, GRAMD1B, ZNF711, TM2D3, CFAP410, RGS6, PUS7L, KRT18, CPT1C, LYSMD2, MADD, EVPL, CHGB, PVALEF, TMEM191B, DNAAF2, NPHS1, ZNF554, RAB40B, GNAL, UBE3B, SP6, HEXIM1, HTR2A, EDN3, KLF5, RNF215, WSB2, KCNJ12, CST6, GSK3A, LNX2, JPH4, TVP23B, PCSK2, AIRE, LMAN1L, DMXL2, ZNF410, SLC66A2, RIMS4, PYGB, CLIP3, GRK2, SUDS3, IL11, B4GALNT1, TIMP2, BCAT1, NRSN2, ZCCHC3, GALNT16, ZFP1, ITGA3, CITED1, SLC25A41, FBXW9, TEDC1, ATP6AP2, PRRT2, CYGB, DYRK1B, ADARB1, RTN4RL2, TLE5, PTPRT, CADM1, TMEM132B, CYB561, GABARAPL1, LIPG, TLNRD1, TNFRSF11A, DCAF12L2, PAK3, CSTPP1, SULT1A1, CDH7, FLYWCH1, SARM1, KLF16, CAMKK2, HDX, YWHAB, AHNAK2, MEIOC, TNFRSF13C, CHAF1B, NPEPPS, BBIP1, STK35, AFG3L2, CALR, SMIM10L2B, RASL10B, PNMA6F, SCN4B, TMEM143, GATD1, VAPB, PRPSAP1, EFNB3, TANGO2, RTN2, TMED8, NPTXR, DESI1, SPTB, STT3A, CTCF, HUNK, WIZ, P2RX5, PDE1B, ZNF331, KCNH3, WARS1, TFE3, MARK4, TMUB2, KSR2, FBXO27, FHOD3, ZNF575, SPRYD3, ZNF726, PTPRA, FAM161B, ADAM11, MYO5B, IDH3A, L3MBTL2, PUS1, FLRT2
Column: elife-70779-fig8-data2.xlsx-Raw_enrichment_results-Unnamed_852
Caption: of the adjusted p-value of each term. See also Figure 8—source data 1 and **Figure 8—source data 2**  Enrichment results of the genes in the consensus module (colored ‘turquoise’)

Genes (236): SYNGR4, KRT8, SEPTIN3, GLOD4, ANGPTL6, WDR25, NEU3, ZCCHC2, LSM14B, GNRH2, EFTUD2, CMTM1, HERC1, CASK, SUCLA2, SF3B2, SLC9A5, CCDC120, PIGT, AP2A1, RPUSD4, PDK2, PLEKHD1, CELF4, CFAP410, USP27X, TMC2, TTC9B, VPS33B, PARP11, FTSJ1, GATD3, CEND1, HS3ST4, SENP8, TIMM50, CFAP119, TRMT6, TXNDC11, SPINT2, TMED6, QTGAL, FMNL1, SRSF6, GSPT1, ZNF382, TRPC5, CDIPT, JMJD6, PCBP3, MLST8, ASGR1, INSYN1, CCDC62, TMEM121B, TMEM179, DBF4B, ARHGDIG, KRAS, FSCN2, RNF34, LYSMD2, SEH1L, SCAF1, GALR2, CPLX3, ZNF473, RFC5, AZU1, GRAMD1B, VSTM2B, ZNF317, RBBP9, KIRREL2, ZPR1, ASPG, ZC4H2, GALNT9, KLHDC2, EPS15L1, GNAS, TNPO2, CDIP1, TOX2, DOK6, ALOXE3, ZFP92, SLC25A23, PORCN, ADNP, SMARCA1, MRM3, IGFBP6, SELENOV, MBD1, CCDC177, GIT2, SIM2, TAOK3, MIS18A, CAMKK1, SLC37A1, SAMD15, BRI3BP, ZNF845, STARD5, ZNF57, TMOD2, ARMCX2, PPP1R1A, PNPO, FAM117A, JAG2, CSNK1G2, ZNRF1, FOSB, SCRT2, RAB15, PCDH19, TMEM117, SNAP29, SEC14L4, OSBP2, MSL1, SSTR3, DGCR6, XRCC1, TOP6BL, DHRS2, ZNF287, TMEM25, NANP, TBCD, PLA2G15, SNX32, ACE, MFSD12, DIAPH2, TDRD9, LIN52, RTL9, SCN3B, SMIM10L2A, RALBP1, SHROOM2, ANKRD13D, NMT1, CLTC, PARPBP, PTPRT, ATP7B, KPNB1, DNAJA4, FLT3, GRK3, ACP2, CANT1, GRB2, RBFA, CDK16, HAUS2, GALC, INSM1, MLX, LIG3, NHS, PRR4, MYADM, GNA11, CDYL2, PHLDB3, FLCN, STK35, PRPF40B, MYO5B, DCAF4, GALR1, BOLA2, NOS2, CCL3, NPTXR, RNMT, SACK1G, NIPA2, ZNF649, CIC, YPEL4, CHD3, UNC119, SLC17A7, COQ6, OPA3, ADARB1, NALCN, MFSD11, MAFG, SLC16A2, SRRM4, ATXN7L3, SHOC2, GPX2, LRTM2, PKD1, RANGAP1, TMEM132C, RAD23A, TOMM34, INTS6, ACRV1, RTN4R, AMN, TMEM74B, ACTN1, NRSN2, AKAP6, CARMIL2, UCHL3, CMAS, USP51, CD99L2, CHMP1B, RRP7A, MARCHF9, APMAP, ATP2A3, ZNF628, SPRYD3, CELF1, CBX8, DLGAP4, KREMEN2, SLC26A11, WDR76, LHB, IER2, CBX6
Column: elife-70779-fig8-data2.xlsx-Raw_enrichment_results-Unnamed_853
Caption: of the adjusted p-value of each term. See also Figure 8—source data 1 and **Figure 8—source data 2**  Enrichment results of the genes in the consensus module (colored ‘turquoise’)

Genes (238): ARK2C, SLC25A22, ALG11, GNRH2, IGFBP6, PGAP6, TPBGL, ARHGDIA, OCRL, PIGS, MED9, PARD6A, SYNDIG1, UBQLN2, MGRN1, PKMYT1, FAIM2, C19orf12, TIMM22, RETREG3, MYG1, HIPK4, TERF2, TMEM179, NMT1, MRM3, TMEM62, SLC7A6, ENTPD6, VCPKMT, NUDT15, SRPRA, MED16, CBX7, ZNF74, C11orf68, SEZ6L, EDN3, SIAE, LRFN3, NT5DC3, NLK, CCND2, NELL2, SYNJ1, B9D1, QPCTL, UBE2G1, MYADM, SCAF1, ATP2A2, AP3D1, NDRG3, UBE2Z, KCNC3, NUDT14, MFSD12, ZC3H7A, ICAM5, PARP6, PACS1, WDR44, VAPA, MBD1, PIP5K1C, RUNDC3A, SRSF6, CRABP1, SYP, GRIN2D, PCBP3, ZFYVE1, RTBDN, ATP9A, ATP7B, MANSC1, WFDC2, RSPO4, TRIM69, SLC9A6, KAT7, ADRA2A, CA4, AR, AACS, ZNF473, NAA20, SS18L1, CD226, LMO7, SP6, CDH7, ESYT1, CYP27B1, ADNP2, MADD, EIF2S1, KBTBD4, LIN52, SHISA9, KCNG2, TEF, CIT, ZNF575, CTSA, PRMT1, TOX2, FNDC3A, SAMD14, FBXL19, CATSPERG, LBHD2, HES7, RNF157, ABCB9, AHSA1, KRT18, XKR7, SEL1L, WIPF2, MAP3K14, PSMC4, ZNF519, ZNF585A, LRRN4, AIRE, SUMO3, SEZ6L2, RAB26, GALNT16, PCSK1N, TUBGCP5, STOML1, RAI2, SLC35E4, LRRC36, CENPN, SULT1A4, KDM2B, TM7SF3, MED26, DLG4, ZDHHC5, FLCN, GABRQ, PAFAH1B3, GLT1D1, HCCS, KCNAB3, OPA3, SRP54, SELENOV, TMEM35A, CARMIL3, PACSIN2, SUDS3, ST8SIA1, CSNK1G1, C19orf73, SPATA7, WSB2, MAPK6, NOP56, SYT12, NUDT10, RAPGEFL1, PORCN, SLC8A3, SCN3B, CCDC106, DCC, PPP1CA, ULK3, CCDC177, TLE6, RAB15, TRIB3, HYLS1, GSG1L, CDK16, COL6A1, RIMS4, BEGAIN, SV2B, ACBD4, PDXP, LYPD5, MYADML2, POLE, PGP, ASPG, MEX3B, ARCN1, KCNH6, DGCR2, ENDOV, SYNDIG1L, MPPE1, CEP170B, RNMT, ATP2A3, UBOX5, ASPHD2, TK1, ZFP1, TMOD2, TTLL1, PCDH19, CRB3, VAC14, SIRPA, CA7, LPIN2, FGF14, ZNF562, DRG1, CACNG8, MAGEE2, CACNA1A, P2RX6, RBFOX3, PEX26, SGSH, RAD51D, MTUS2, CBX6, NACC1, FXYD2, USP11, HLCS, QTGAL, CACNA1C, PPP2R1A, MRM1, PKNOX1, PNCK, BEX5, DCX
Column: elife-70779-fig8-data2.xlsx-Raw_enrichment_results-Unnamed_854
Caption: of the adjusted p-value of each term. See also Figure 8—source data 1 and **Figure 8—source data 2**  Enrichment results of the genes in the consensus module (colored ‘turquoise’)

Genes (240): ST8SIA5, ESCO1, FNDC3A, SLX9, MED21, EIF5, TUBB4A, SLC39A9, CYP1A1, CPNE6, QPCTL, UBE2G1, FASTKD5, SBK1, FTCD, OSBP2, RIOX1, DSN1, TMEM97, PDZD4, DMWD, SCARF2, U2AF1, C2CD5, CDC6, PIN1, ALOXE3, TEX30, MAGEE1, ELK1, CPT1C, CELF1, SCAF1, CLTCL1, TIGAR, DUSP14, DYRK1A, MCTS2, MYCBP2, PITPNB, CRK, MAGEL2, TMEM132B, ALDOC, VTI1A, MED6, IER2, EFL1, ZNF570, RNPS1, BMP2, NAPG, RTTN, ZCCHC12, CLDN6, MED9, NALF2, GALC, METTL1, NRGN, KLHL13, CBX8, PRMT7, LTBP2, BTBD18, FAM180B, PPP1R9B, ALG11, PRR19, RDH11, ST8SIA2, RPP25, VAMP2, PRMT1, COL6A1, MAST1, GLYR1, LEO1, PRPSAP1, RRAD, DYRK1B, STK35, CLIP3, MCAT, CCDC47, CAPN12, MYG1, ZNF610, CBX7, XPNPEP2, MAPK6, MBD2, PRKCG, HSP90B1, CRHR1, SRRM4, GRK2, VAT1L, CABLES2, KLC2, BTBD6, GALR3, SPOP, SBNO1, DIRAS1, TMEM35A, AP2B1, YBX2, CSNK2A1, EIF4ENIF1, SYNDIG1L, ACBD4, CDADC1, RNF112, PNMA3, GDAP1L1, NPIPB12, PIP5K1C, PHLPP2, SYN1, RSL1D1, APPBP2, CKAP2, CYTH2, LTBP4, SYNGR1, EIF1AD, RHOF, TIMM8A, DDX6, CEP170B, TMEM38A, SORD, MTFMT, EPB41L3, PGAM5, DNAJC28, PTPRA, PNPO, AHNAK2, MATK, CFAP410, LRRC4B, SLC47A1, ASPHD2, HSD11B2, APMAP, RBFA, TTLL12, CFAP61, WIPF2, XRCC1, DDX25, PGS1, ANAPC7, ZNF222, SCML2, TUBG1, PITPNM1, ZFP64, KLHL35, LSM14B, TUBA8, TMEM132D, ALKBH1, BCL2L10, TMEM179, ZNF280B, NUDT11, CCNDBP1, ANKRD52, TMSB15A, SLC26A11, CDH22, OTUD5, CCNE1, ADCYAP1, NOB1, FXYD6, TMX3, SLC7A1, CALCOCO1, CMIP, GFOD2, MAFG, STX1B, HEXIM2, BORCS5, EBP, ADAM11, RAI1, EIF2S1, SKA1, TLE5, CELF6, PPP1R3F, YWHAB, SLC8A3, ZSWIM4, SPNS2, ZGLP1, ZNF780A, CSDC2, GARIN5A, RAB11FIP3, CDKL1, ACOT8, INSM2, ASIC1, EPN1, BICDL1, SPRYD3, MSL3, FGF13, NOTUM, MBOAT7, SLC38A1, FOXRED1, TMEM74B, ITGA3, CALM1, FKBP4, AFG3L2, KCTD13, CYGB, AP2A2, DLK1, R3HDM4, CHRNA5, AVP, ZXDB, TOX2, TIMM22, TAOK3, MRTFB, RMC1, KIF3B, NPTX1, C2CD4C, CASKIN1
Column: elife-70779-fig8-data2.xlsx-Raw_enrichment_results-Unnamed_855
Caption: of the adjusted p-value of each term. See also Figure 8—source data 1 and **Figure 8—source data 2**  Enrichment results of the genes in the consensus module (colored ‘turquoise’)

Genes (240): MBD2, AKAP10, AHNAK2, CREBL2, FARSA, TMEM191B, DOC2A, ARL17A, SMARCD1, BCAT1, BMAL2, BAG5, UPK2, CDADC1, DUOX2, MXRA7, RASGRF1, ANKRD54, ANKLE2, PSMC4, ATL1, SRC, ZNF528, MUC6, ACOT4, PSMD7, SUDS3, NETO1, PFAS, NPIPA2, ZNF554, TTLL12, ZSCAN5B, TTC9, NAGPA, NUMBL, PNMA6A, GSPT1, PALM3, CPT1C, TNFSF9, SIN3B, TTC7B, MGAT3, CDKL5, HDHD2, BICDL2, CBX5, ADNP2, FDX2, TSHZ3, CIT, PRR15L, SLC43A2, CBX4, TBC1D3L, ENDOV, L1CAM, MPPED1, TUBG2, PDXK, NRXN3, AMER1, LENG9, SCAMP5, AREL1, EXOSC6, FTCD, BAIAP2, TIMP2, KBTBD4, DLG3, KISS1R, FRMPD4, AP3B2, CD226, ZNF529, C1QTNF4, KAT7, TMEM121B, KATNAL1, FAM110A, SCN4A, ACY3, ELK1, ZNF223, RDH12, BCAS3, GLA, ZFP90, DESI1, SUGT1, WDR7, DNMT3B, PDCD7, PRMT1, RAC3, GDPD5, PGRMC1, PLEKHD1, AFF2, CES4A, CDH13, KLHL22, MED6, SHC2, AMIGO2, DDX55, ARMCX1, TMX4, ZSWIM3, EIF4ENIF1, SUMO3, GID8, CRIP2, SCN4B, GLT8D2, IGFBP6, ITFG2, CRK, SULT1A1, USP27X, IRGQ, ATP6V0D1, MAP3K10, CNIH2, SLC37A4, RTL1, HNRNPL, DCLRE1A, CPLX3, CDON, SULF2, SARM1, LIG4, SLC35D4, MAZ, THAP11, GABRB3, BCR, RASL10B, LTBP2, NOTUM, SNPH, UBOX5, BCL7A, TOM1L2, XBP1, ZNF668, ARMCX5, CACNA1A, KRT17, RAD51AP1, NEURL4, WDR44, SYNGR1, SEPTIN5, MAPK6, SS18L1, ZFP91, MYBBP1A, ANGPTL6, LMTK3, SAMD14, ARIH1, SPATC1L, RIMBP2, CRHR1, SEH1L, TMC2, MAGED4B, GNA11, LRRC4B, GNB5, ZSCAN29, TMEM132C, FAM174B, ABCA3, UBE2O, YWHAH, MYPOP, FLOT2, HEXIM2, MPPE1, KLK5, PCSK1N, NAPB, DOP1B, MN1, CACNA1F, SCEL, TMEM200C, ATRX, AP2A1, SLC25A14, TMEM145, CACNG7, RMC1, RAB35, SPATA7, DNAAF9, DCAF11, TPX2, CYP24A1, PCBP3, CALCOCO1, TTC39C, CDC6, TMEM229B, CPEB1, LPIN2, ZFR2, B3GALT5, GPN3, RALGAPA1, MATK, ATP23, ENTPD6, MLST8, DMWD, CST6, CEP170B, HES7, HEXIM1, TTPAL, ANKRD13D, CS, TIRAP, KCNS1, JAG2, XYLT2, EFNB2, PIGQ, LZTS3, SPNS2, EFTUD2, KPNA3, ZNF630, PKNOX2, FITM2
Column: elife-70779-fig8-data2.xlsx-Raw_enrichment_results-Unnamed_856
Caption: of the adjusted p-value of each term. See also Figure 8—source data 1 and **Figure 8—source data 2**  Enrichment results of the genes in the consensus module (colored ‘turquoise’)

Genes (239): LYPD5, ARMCX1, TTC9, AP2A1, ST8SIA3, ATRN, CTSA, SHF, TTC39C, SEL1L, TOM1, STK26, PGBDF, PCNT, CEP76, PPP1R13B, SLC9A5, HSP90AA1, CANT1, ITGA3, SH3KBP1, NECAB2, EGLN2, BBS4, TXNRD1, CACNG8, MMP24, DDRGK1, MEGF8, FAM156A, NONO, NMRK2, CCDC177, ZNF74, RGS9, ZCCHC12, ZFR2, KRT17, RNMT, ATF5, SELENOV, RAC3, GPR19, AHNAK2, CPT1C, MYBBP1A, WDR13, TMSB15A, PRSS8, FTSJ1, FASTKD5, HYOU1, TLK2, NSF, XKR7, EPB41L3, ZNF57, BLCAP, C2CD4C, NMT1, CALR, FTCD, ZNF28, CTCF, DHRS13, RASL10A, PRKACA, MYPOP, TPTE2, GDI1, ZNF213, HCN2, JAG2, MBTPS1, TTC9B, SLC43A2, B4GAT1, STT3A, ZSCAN5A, FZR1, PKIG, ZNF235, EDC4, AR, ZNF546, GAL, AARS1, ACTN1, PIM2, FAM216A, VPS33A, LRRC55, SYT3, RPUSD4, PITPNB, DYM, TMEM106C, CNMD, TBC1D16, CDH3, NIN, GID4, RMC1, IPO4, CBLN4, PVALEF, LYSMD4, NUDT10, TOLLIP, TRAPPC2, CCDC92, SLC37A4, MGAT3, PPP1CA, RPS6KA5, TCEAL1, PNMA8C, NDUFA9, KPNA3, SULT4A1, CAMSAP3, DBP, HACD3, EEF1A2, ANKRD27, ZSWIM4, SYNDIG1, HEXIM2, MAP3K14, SLC16A8, ICAM5, SLC16A7, NPTX1, SLITRK1, HSPH1, CBX5, MPZL3, GLG1, DGCR6, CCDC86, BRMS1L, PPP1R9B, NAP1L3, FLOT2, IRS2, SPRYD4, FBXO22, BICDL1, ALG1, TNK1, MAP3K9, POLR2E, HOMER2, TMEM74B, GATD3, CDKN2D, PTGR3, GPR179, CACNA1G, IDS, TTC8, RILP, MYO5A, SPPL2C, SLC7A4, SIPA1L3, CCNF, NDEL1, NUDT14, FAM180B, NRIP2, NIPA2, GAL3ST3, HRH3, TRUB1, PGP, TMEM132D, STEEP1, CALCOCO1, GNRH2, PTPRM, CYGB, SHISA9, PRDM15, OCEL1, MMP17, SRRM4, RAB27B, DLEU7, MINAR1, CBLN2, KLK10, USP27X, GATC, TUBGCP4, DEPDC5, AP3B2, CDH22, PNPLA3, KIRREL3, GABRA5, CABYR, PRRT2, TTPAL, PTGES3L, SLC2A11, ACYP1, PDE1B, SREBF2, NLRP2, SIM2, RAB40C, PYGB, ULK3, BCL2L10, ANKEF1, PCBP3, NALF1, USP22, GLTPD2, NFE2L1, MIEF1, VAMP2, PNMA1, CSRNP2, ATP2B3, PDXDC1, TUBA8, TLCD3B, DUS1L, KLHL42, JMJD6, B4GALT5, EIF3C, FKBP1A, MAP6, ZNF382, KRAS, HAP1
Column: elife-70779-fig8-data2.xlsx-Raw_enrichment_results-Unnamed_857
Caption: of the adjusted p-value of each term. See also Figure 8—source data 1 and **Figure 8—source data 2**  Enrichment results of the genes in the consensus module (colored ‘turquoise’)

Genes (238): TP53BP1, SHANK1, KCNA1, CACNA1I, CBX5, ZNF233, SLC35A2, SEPTIN6, ZCCHC18, KCND1, ULK1, DGAT2, NETO1, CA11, PPTC7, PTHLH, CLEC4G, RMC1, SPAG4, TM7SF3, JAG2, EID2B, MBTPS1, ZNF780B, TDRD12, ATP6V0D1, ZNF77, GABRG3, COL2A1, DUS1L, SRPRA, TMEM25, ZNF610, FAM219B, PCDH8, RAB12, PATE2, SSTR1, CDC25B, PABIR2, PJA1, ZNF222, SEH1L, PHLDB3, CCL3, CARM1, TEX29, TAFA2, NEDD4L, SOCS7, TAF4B, ALOX15, AIRE, COL6A1, NUDT10, NMRK2, TMEM191C, WDR7, ZNF839, ZP1, PORCN, ATF5, RIMS4, DRG2, POLRMT, RNPS1, SNAP25, MIEF1, PPP1R1A, TEDC2, RAB35, ARPP19, ZGLP1, DHRS13, GPR68, ABHD8, IL17RA, SIRPB1, APMAP, TDP1, GALNT16, GNB5, SF3B2, FAM133A, SHC2, FLRT2, XYLT2, GMPR2, TMEM185A, TTC39C, EID3, TMEM179, HLCS, BRSK2, C1QTNF4, CARMIL2, RILP, ABAT, LIG4, ST3GAL2, ZBTB7A, DPF1, TANGO6, CA10, PFAS, FAM234B, RRN3, AP1B1, PALM3, GALR1, PGRMC1, SULF2, PDE1B, MAPK3, ARL17A, SLITRK5, RTN4RL2, KCNJ12, PARN, CABLES2, ZNF410, YWHAH, CABP1, CIT, B9D2, MPHOSPH8, SLC35G6, PMEPA1, AVP, ATRNL1, ESRRB, CBX8, HYOU1, SLC30A4, ARMCX3, HAP1, RPTOR, ACTR5, ZNF521, PDK2, MAPT, RGS6, KCNK15, MFSD12, KREMEN1, FSCN2, RDH13, CABIN1, CHIC1, RASD2, PEAK1, AP1S2, DENR, CLTCL1, RAD23A, ZNF385C, SLC8A3, ZNF263, NOVA2, GLS2, POU6F1, BOLA2, CERS3, AP2A1, MAP3K9, WNT3, MBOAT7, RUNDC1, NUDT14, LIPG, SCARF2, ZNRF1, UBE2Z, PNMA8A, ABHD12B, DNAAF9, SLC37A1, FKBP1A, MFSD11, BAIAP2L2, TUBGCP5, C17orf107, ZNF667, DDX25, CDIPT, TESMIN, SGSH, KIF3B, RHNO1, JMJD6, ARNT2, ZNF468, GINS1, GPR173, BTBD1, RTL6, TMEM200C, CACNG5, KCNC3, ZNF335, MYH10, LIPC, RIMBP2, INTS6, RNASEH2B, BEX1, ADGRL1, RHBDL1, PCNT, SEZ6, UBL4A, PNPLA5, PRSS36, CBARP, CYB561, TNFRSF13C, PNCK, RPA1, DDX28, HSDL1, SPPL2C, TBC1D10C, MAP7D2, HYLS1, CCNP, HEXIM1, BTBD6, STMN3, ZNF567, VPS11, TMEM121B, FASN, TMEM191B, SLC29A2, ADNP, CD276, MAP2K1, B3GLCT
Column: elife-70779-fig8-data2.xlsx-Raw_enrichment_results-Unnamed_858
Caption: of the adjusted p-value of each term. See also Figure 8—source data 1 and **Figure 8—source data 2**  Enrichment results of the genes in the consensus module (colored ‘turquoise’)

Genes (239): CFAP410, PRR36, ZNF592, FASN, ZFP28, ADAM21, FDX2, G6PD, CSNK1D, GARIN5A, ANKRD52, LENG9, HSDL1, RAB22A, ANKRD29, ARMCX2, ARHGDIA, UPB1, DNMT3B, RBM12, VAT1, GLTPD2, CALM3, HAS3, RBFOX2, RNMT, PNMA8B, TOM1L1, ZNF574, REPS2, GSG1, TLE6, NANP, BAIAP2, STEEP1, TMEM184B, VAC14, ZNF48, SEZ6L2, OR2C1, MFSD11, CCDC62, CCDC91, SERPIND1, DYRK1A, GALC, CEMIP, GALR1, IGHMBP2, MAPT, PIP5K1C, APBA2, ZNF829, ZNF575, YPEL4, PDZD4, TSPYL2, IRS2, STK35, EIF1AX, RANGRF, PPM1H, ACE, TMEM186, PDE1B, RPRML, INTS6, TUBA8, CATSPERG, NLK, EPS8L1, GFRA1, OTUD5, NPIPA5, CDH22, KLHL1, UPF3B, ZNF845, MYZAP, ZNF223, NPAS4, MOB2, ZNF473, LRRC55, MYO5B, TRIM72, SCARB1, MED21, WDR4, HEXIM2, BMERB1, POLR2A, RIMS4, ARCN1, IL17RA, CACNA1G, GFOD2, FUT1, KLHL10, FRY, GGNBP2, SLC16A2, YWHAB, KLK5, RFPL2, PPIP5K1, IER2, CABYR, FAM161B, RPP25, SLC4A8, ST8SIA3, CACNG4, PEX26, PPP1R16B, CLTCL1, GALNT9, EDC4, RPA1, FTCD, SOX1, DPAGT1, ENTPD6, RAB12, IRF2BPL, TRAF3, HCN2, PFKM, MOCS3, PNPLA3, TSPAN9, BICDL1, ADISSP, TBC1D8B, SAMD14, KCNB1, TK1, KCNG2, ADSL, DCAF4, DDA1, ATP7B, PLD3, RORA, SMIM45, RNF152, RABGGTA, ASB7, ST13, CDON, CAMTA2, SEPTIN5, SLC39A9, ATRN, UBE2L3, NALF2, FAAP24, ESRP2, EBP, SLC12A1, TM6SF1, CCNF, ALKBH5, NUDT11, ANKRD24, NOS2, YIPF2, EEF2, SLC41A2, CENPN, CD99L2, PIP4K2B, SEC23A, ARL17A, IDH3A, UBOX5, ISM1, MAGEL2, AP5S1, HYLS1, NUDT14, CUX2, PACS1, PITPNM1, ISLR2, CABP7, DDX25, MYO5A, KCNA5, DYRK1B, AKAP8, PHOSPHO1, RASL10A, CRIP2, TBC1D24, VPS11, LCTL, KCTD1, GIT1, GID8, NSF, TRIM9, GRIPAP1, ZNF528, ADAD2, SLC26A11, CCDC88C, SMIM10L2B, CBX4, PSPC1, NPIPB12, CEP170B, RGS6, EFNA2, UNC119B, WDR24, TIRAP, WNT11, ZNF229, MMP17, PTGES3, PRPF19, FGF22, RTN4RL1, GAS7, PSMC1, DNAJC5, PDYN, PRKACA, BTBD6, PCDH19, RALBP1, PPP1R1A, TP53AIP1, DCT, GATC, KCNH4, NUP50, TCEAL1
Column: elife-70779-fig8-data2.xlsx-Raw_enrichment_results-Unnamed_859
Caption: of the adjusted p-value of each term. See also Figure 8—source data 1 and **Figure 8—source data 2**  Enrichment results of the genes in the consensus module (colored ‘turquoise’)

Genes (238): ADGRL1, BMAL2, HLF, TBC1D16, RAB35, KCNG1, TMEM132A, ZNF585A, CERK, TCEA2, POLRMT, DACT3, CRIP2, ASB8, ARPP19, DDX25, GVQW3, SNRPN, CDC25B, CYP1A1, FBXL16, MIEF2, CMIP, DOC2A, NLRP2, PRDM10, ULK1, MAP3K10, DPAGT1, SEPTIN5, ZNF28, TP53RK, RTN4RL2, TIMM29, MEAK7, SPATC1L, DUSP8, SLC9A6, KCNQ2, SCN8A, FAM156A, ZBTB7A, PCP4, C2CD2L, STK35, AAGAB, PANK2, CD27, ZFP3, ARVCF, XRCC1, KLC2, NOPCHAP1, PTGIS, TVP23B, ZNF470, DHRS11, DGCR6, PELI3, PPP1R9B, NPEPPS, SPPL3, SLC66A2, APC2, WIZ, IGLON5, TGFBR3L, AHNAK2, CNKSR2, ZDHHC22, KCNC3, CSTF2, TBC1D25, F7, PLEKHD1, ZC3H7B, VAPA, CHRNA3, UPF3B, RALBP1, XKR7, TTC39C, ZDHHC15, CS, PYDC1, TASP1, MED6, CSNK1D, TM2D3, FBXO22, GRIPAP1, TPM1, FASTKD5, CCDC157, LTBP4, PPP1R1A, SACK1D, FMNL1, TLE5, AMN, PTPRA, SHD, SKA3, BRI3BP, TLNRD1, TJP3, PVALEF, DPH1, LRRC37A2, FOXK2, TTC8, LGMN, ESCO1, PKNOX1, PALM, YIPF2, SGSM1, KIRREL3, ABCB9, KCNG2, NBR1, ZNF521, HIPK4, SNAP29, GRIN2B, PHF20, PLA2G15, ARSG, GPATCH1, CIPC, MNT, SPMIP5, UTP14C, ZSCAN2, ENTREP2, SYN3, NXPH3, TRAPPC6B, CALM1, BMERB1, DUT, COQ6, IKBKG, NOP9, KCNJ4, SLC25A17, FOXRED2, CLP1, CDON, PYGB, TMEM97, SCO1, RNF152, DEDD2, TMEM121B, YWHAB, TULP2, CALB2, PPP1R12C, DPY19L2, TSC22D3, GABRQ, RAB9B, ATP6V0A1, KCNS1, WNT3, MAFG, MINK1, TNFRSF11A, DZIP1, MBD2, ACY3, GGN, DDX6, TEDC2, NHS, CHTF8, FAR2, RPUSD4, DACH1, CKMT1B, ZFYVE1, SUMO3, ACLY, FGD1, TFE3, L1CAM, ESYT1, PRMT8, GH1, ASPDH, PMM2, BTBD6, MYH10, PGS1, THAP11, CACNB1, POLE, TPCN2, ATP7B, MGAT5B, MAZ, CALM3, ZMYM3, PALM3, ZNF597, MZT1, CFAP119, UNC119B, CDH2, SEPTIN3, TMEM255A, CA10, GGT7, ALDH1A2, ABCC1, PRIM1, LRRC4B, ZNF235, DDX28, ZNF180, TEDC1, TXNDC16, SLC6A4, ALPK3, PARVB, SENP3, HECTD4, VAPB, PDPK1, GTPBP3, ARHGEF7, AP1B1, ENDOV, YPEL1, NSF, MYADM, KL
Column: elife-70779-fig8-data2.xlsx-Raw_enrichment_results-Unnamed_860
Caption: of the adjusted p-value of each term. See also Figure 8—source data 1 and **Figure 8—source data 2**  Enrichment results of the genes in the consensus module (colored ‘turquoise’)

Genes (240): MYZAP, ST8SIA3, TOP1, SGSH, COX11, UPK2, JOSD1, TMSB15A, BRCC3, MYADML2, EPS15L1, SSTR2, H2AJ, XYLT2, ABCC1, PRRT2, LIN52, SACK1G, SLC66A2, TLCD3B, SGSM2, IFT38, HS6ST3, TANGO2, TMEM63C, BFSP1, MMD, TM9SF4, STXBP6, NSMCE3, ADGRL1, TBC1D24, C1GALT1C1, ZNF592, FOXK2, NIPA2, NPTX1, ANKRD24, FSD1, TAC3, PITPNM3, HAS1, TAF4B, KLF5, KLHL34, CRHR1, SRPRA, B4GALT6, NBEA, GRK3, TFE3, ACOT8, SULF2, DUSP3, NF1, ACACA, SNAPC2, GP6, TMTC1, RAB40B, ZNF468, TNFRSF11A, GINS1, TTC9B, CDH7, FBXL19, AP5S1, NSF, C2CD2L, LOC102724200, YPEL4, TTC7B, CHGA, GAL, PHLPP2, UNC13A, DTX1, PLPPR2, EPB41L1, UTP4, RPUSD4, DNASE1L1, HINFP, ACVR1B, PUS1, MIP, ZNF843, COPS2, DPP3, KCNJ1, TOM1, RIOX1, CA12, ZNF233, SLC35A2, RTL9, PITPNM2, AKAP8, GPI, FXR2, ESRP2, SLC37A1, MMP24OS, CD6, ALG11, CNIH2, TRMT2B, GAS7, FANCM, C12orf43, UNC119, TEDC1, STARD5, EEF1A2, SPRED3, ST13, USP10, SUGT1, TBC1D22A, GABRB3, PEX26, PGAM5, SCN4A, DACT3, RBFA, ZDHHC22, SPTBN4, SPPL3, ZNF304, SLX9, DGCR2, ZDHHC5, GNG13, PLK5, SHISAL1, VAPA, TEF, CCDC184, PARP11, RNF113A, FSCN2, LBHD2, ZNF521, MAGED2, C15orf61, FGF9, FGF22, SPOP, MAPK1, ZNF526, TSPYL2, AACS, TDP1, C12orf75, SHANK1, TIMM29, GPR137C, CRIP2, ANO1, P2RX5, NUMBL, KICS2, NEFH, TEX29, TTC9, SLC35D4, GNRH2, MATK, B4GALT5, RPRML, GNA11, ESYT1, KRTAP5-1, GNAS, SLC7A6, RNF41, FBXL20, TIMP2, MISP, USP51, CCDC177, MZT1, VAMP1, C17orf107, KCNN4, TMED3, CLTCL1, LZTS3, SIRT4, DHDH, PGAP6, PCNT, CKMT1A, MAGIX, PEAK1, ZNF875, USP7, STRN4, TTLL1, KLK7, NOP56, LMAN1L, SLC38A8, NONO, ARVCF, APLP2, ADPRHL1, KCTD17, MLX, JAG2, HSPA12A, PRNP, NAPG, FGF13, TVP23B, CDON, WFDC2, NPIPA7, RORA, TOMM40, P2RX6, U2AF1, ATP9A, NTRK3, RAI2, ZNF385C, SYT5, CAPN5, MAGEE1, KLHL42, KPNB1, ASPDH, RNF215, PRKCG, FLYWCH1, ADPRM, EDC4, VMA12, ZCCHC18, PNMA3
Column: elife-70779-fig8-data2.xlsx-Raw_enrichment_results-Unnamed_861
Caption: of the adjusted p-value of each term. See also Figure 8—source data 1 and **Figure 8—source data 2**  Enrichment results of the genes in the consensus module (colored ‘turquoise’)

Genes (237): CACNA1G, CCDC188, LRRC37B, ADNP2, SEPTIN5, SEZ6L, CELF5, HERC1, CNMD, PLA2G15, ARHGDIA, ACOT4, ADAMTS8, RPTOR, TBKBP1, ANKRD52, CLP1, XPOT, LRRC37A, B9D2, MTRFR, TPSB2, RUSF1, ZFR2, ZNF749, RHOT1, TMPRSS6, SYNDIG1L, RADX, WBP11, SACK1G, UBQLN2, LDOC1, GOLGA8H, TMEM63C, TBCD, B4GAT1, CANT1, NUDT14, IL17RA, MAB21L1, SPATA2, SLC8A3, SLC12A5, PSMC1, MPP3, CDH2, TMLHE, TESMIN, NPEPPS, SARM1, TRO, MAP2K4, MAP2K5, DNAAF2, RTN4R, HAPSTR1, CYP24A1, ANKLE2, LMO7, NUAK1, VWCE, WIZ, PPP2R1A, RAB11FIP3, COG1, KAT14, GALNT9, TAFA5, CACNG8, PLD3, CPLX3, ZNF821, RAB40B, SHANK1, MCAT, STRN4, PLPPR3, CAPRIN2, ABCG4, CCND2, DDX54, MAP1S, NIP7, SHD, KIAA0513, GATC, PDZD8, ATRN, SYP, KANSL2, B9D1, MBTPS1, MEX3B, RASD2, NEDD4L, NDN, PANK2, ZDHHC24, SRPRA, TMEM191C, NOTUM, NAPG, SHANK2, GNPNAT1, PTHLH, SREBF2, TMEM132B, BTBD18, PDCD2L, IQSEC2, TAMALIN, ARNT2, KLF16, GSK3A, NANP, ATP6V0C, TIMM8A, SOX1, CACNA1F, THUMPD1, ZNF285, IFITM10, SLC26A11, WDR4, RMC1, GALK2, SLC35E1, NIPA2, GAREM1, PGAP3, C2CD4C, NOVA1, GABRA5, KCTD1, IFFO1, LOC102724594, ATP6V0A1, KCNB1, LINGO1, DNAL4, PGK1, ZNF280B, MISP, ITGA3, CLPTM1, MPND, JPH3, PTCHD1, CTXN1, RETREG3, DET1, MNT, OXGR1, SACS, GDI1, BEX1, SH3KBP1, MAPK3, NIPSNAP1, WDR76, MAP3K9, ALDH1A2, SEC14L4, TMX3, AVP, TEDC1, STX1B, C12orf43, TRPC5, RNF24, SLC37A4, KREMEN2, PIM2, CAMKK1, MMP24, RTL6, C19orf73, NAB2, PAK1, HLF, WNT3, ALDOC, LTBP4, MPPE1, NOG, KLK10, RTL5, PRMT7, ESRP2, GRIA3, PPP6R1, RYR1, TADA2A, TPM1, SMARCA4, ELAVL3, SHBG, TUBA8, ZNF845, KLF5, CAMKK2, CHGB, LSM14B, DNMT3B, CDIPT, CAMTA2, EIF5, PTPRT, ALPK3, DLGAP4, DNAJB7, UBOX5, CBX8, LRRC37A3, MOAP1, KLK5, FKRP, ZNF569, CKAP2, UBE2S, SLC1A6, CDH7, SPRYD4, STMN3, ZSWIM3, DCUN1D2, ZNF222, NGB, NLRC3, RPS6KA5, RPUSD4, FOXRED1, ADARB1, RRP1B, PNMA6A, KIAA0753
Column: elife-70779-fig8-data2.xlsx-Raw_enrichment_results-Unnamed_862
Caption: of the adjusted p-value of each term. See also Figure 8—source data 1 and **Figure 8—source data 2**  Enrichment results of the genes in the consensus module (colored ‘turquoise’)

Genes (235): NUP50, NPTXR, HNRNPL, LOC122526780, TUBGCP5, PPFIA3, CABP1, C16orf95, MLX, ATP2B3, SKOR1, DUSP14, B4GALT5, CALM1, GLS2, GABRG3, ADAM21, CA10, TRMT6, POLR3B, MAGEC3, PCBP3, TM9SF4, SNURF, TIGAR, ZNF653, POLE, GNS, CCNA1, DHRS13, EFNB3, FASTKD5, CCDC106, NGB, PRKCG, CNMD, DNAJC5, IDH3A, SRSF6, MESP1, COCH, TTLL12, TBCD, NUMBL, OPCML, NPIPA7, UBE2L3, ULK3, SCARF2, PABPC1L2B, TRMT61A, SEZ6L2, PSMD7, FSD1, ZNF223, SHC2, PDPK1, ARMCX2, DTWD1, CHRNA7, KLK7, CSNK1G2, CS, AFG3L2, NXPH4, MESP2, TMED6, PSMD3, AKAP10, DCAF12L2, FADS6, CA12, CEMIP, SEC23B, VN1R1, ZC3H7B, PPP1R3F, SLX4, RAP1GAP2, HIPK4, RORA, CBX8, AQP11, TIRAP, PNMA1, MYCBP2, SPC24, RHOT1, MED6, HTR2C, PKMYT1, TCEAL1, DOK6, SS18L1, MAGEH1, USP2, APOOL, CACNG5, TMX3, PLPPR3, PDK3, BAIAP2, RSPH14, UBXN6, PKNOX1, ELAVL1, HYOU1, BMP4, REXO5, DOK5, TMED8, ZNF574, BTBD6, ADNP, ZNF570, ATCAY, KRTAP5-7, RERG, LZTS3, KPNB1, SBNO1, EPS15L1, CPAP, ANKRD29, CDH2, TANGO2, ZNF267, GPR68, OLFM4, LTBP2, NR4A1, PDXK, NDRG3, ATP2A3, C17orf75, SSTR3, GNB1L, PIGQ, CTSD, MED26, ZDHHC5, BRSK1, CNKSR2, ADAD2, FZR1, ZXDB, KCNB1, NECAB3, GNAL, PRNP, INSL3, UBE2I, NF2, AZU1, PIANP, UBR7, SLC7A6, RGS6, TMEM191B, ZNF229, NIPA2, CTSA, RNF34, UBL4A, RITA1, SORD, GRIN2A, ENDOV, OTUD5, CACNB3, DGKE, AMN1, RAC3, ASXL3, ARL17A, RPRML, ZFP91, PAFAH1B3, MPHOSPH8, ZNF668, RNF112, CAMKK2, KLHDC2, CSNK1G1, MMD, RAP2A, CDT1, TNFRSF13C, AKAP8, IGLON5, SMPD3, EFL1, CBX4, F7, FGD1, PRPS1, ASPHD2, GEMIN7, ARHGAP44, TMEM132C, PPP1R9B, KLK10, ZNF181, ALG12, SPRY3, QTGAL, TUBG1, B4GALT6, SLC35E4, LRRC10B, AP5S1, RNF26, SMARCA1, FOXRED1, MRPL10, CCDC91, GAS6, C2CD4C, UCHL3, TUBA8, MPP2, UQCC1, CHODL, MBOAT7, FOXRED2, SLC29A2, ARHGAP32, CACUL1, ZFP3, RTN4R, NPAS1, ZNF48, IGHMBP2, CTSF, MAFG
Column: elife-70779-fig8-data2.xlsx-Raw_enrichment_results-Unnamed_863
Caption: of the adjusted p-value of each term. See also Figure 8—source data 1 and **Figure 8—source data 2**  Enrichment results of the genes in the consensus module (colored ‘turquoise’)

Genes (235): MAGEH1, TRPM2, TTC7B, ANKLE2, EPS15L1, BTBD18, MN1, MED31, TTC9, MPND, IPO5, UNC119B, BAIAP3, SULT4A1, DCAF4, GDPGP1, UNC79, LDAF1, P2RX5, NMRK2, OCRL, ADAMTS10, NSF, PABPC1L2A, TP53TG3D, LRFN1, XYLT2, ZNF549, SLITRK4, DNAJA4, B4GALT6, NOG, HERC1, SHC2, CCDC86, CACNG4, SEZ6, NUDT10, SKA3, NPTX1, KCTD17, RTN4R, CORO2B, PRSS8, KLHL13, CFAP61, DUS1L, TMTC1, ELAC2, RIC8B, SPRYD4, FERRY3, CBX4, VPS11, CPEB1, AKAP1, MIP, KLHL34, TOX2, PPP1R37, LANCL3, SLC27A2, MAP1LC3A, VPS26B, AREL1, SLC23A2, EGLN2, MESP2, ATP8A2, G6PD, USP22, MOV10L1, UBE2G1, CBFA2T3, ZFR2, CLDN6, KIRREL3, ZNF335, UTP14A, CBLN2, FKBP11, DEDD2, CLUL1, R3HDM2, COL6A1, SAMD15, PTPRO, KLHL1, SYT7, ZNF410, NOTUM, EPN1, TTC5, SCAF1, RAB3D, USP27X, TLNRD1, ZNF512B, GLT1D1, GPR179, PANK2, PRDM10, PRR19, BEX5, RHBDL3, OSBP2, CCDC88C, KLHL22, BECN1, LSM12, TUBGCP5, PHLDA2, DUOX2, THY1, DCUN1D2, TOM1L1, BTBD2, EIF3A, KCND1, MAGEL2, PNCK, GABRB3, LILRB5, HRH3, CCDC87, ZNF30, PELI3, PTMS, APBA2, ANKEF1, DSN1, SLC25A15, ARVCF, RNF34, CAMKK1, TMED8, PPP2R1A, TPCN2, OBI1, KRT23, PTGES3, CBLN4, ADAM20, PLBD2, NCAM2, MAPRE2, SP6, ZNF441, PITPNM3, KDM2B, IGLON5, PRMT7, KCTD13, ATF7IP2, KRT81, CCDC157, TEF, TMEM38A, CRIP2, AZU1, KRTAP5-8, KCTD14, CDKN3, RTTN, RBM12, SEPTIN3, DNMT3B, CHD3, PTGIS, AMER1, IL11, FBXO31, NPIPA9, ASXL3, NFE2L1, ZFP90, SLC35E1, SLC47A1, DDRGK1, ZNF74, SGSH, RRP1B, RUNDC1, TBC1D30, YPEL1, SEH1L, CACNG8, FMN1, RTL10, FAM219B, TTC39C, KCNG1, PCDH19, KLK10, ACSL4, PIF1, TMEM191B, TRAP1, MAST3, BBC3, ARHGDIA, NOL4, NOB1, QTGAL, USP51, UNC119, ZNF180, PCDH8, MADCAM1, MED16, USP2, LMO7, MPPE1, ZNF235, TIRAP, TIPE1, GLG1, STRN3, ZNF793, KCTD2, GTSE1, CBX7, ZNF689, GNAZ, RAB40C, BICD1, PSMD11, ZG16B, WFDC1, TLN2, KPNB1, DDX55, ELFN2, BAG5, VCPKMT
Column: elife-70779-fig8-data2.xlsx-Raw_enrichment_results-Unnamed_864
Caption: of the adjusted p-value of each term. See also Figure 8—source data 1 and **Figure 8—source data 2**  Enrichment results of the genes in the consensus module (colored ‘turquoise’)

Genes (238): RNF215, MYCBP2, ARF3, SAMD15, TASP1, LENG9, TEKT5, STK24, RAD51AP1, ATCAY, C17orf75, DGCR6, ARHGAP36, CACNA1G, CACNG1, ZNF774, GRK5, VPS35, SLC12A5, SPATC1L, ATP2A3, MAGEL2, CHIC1, GABPB1, LPIN2, ZFP90, MOCOS, GABRA5, ANO1, SPTBN2, CCDC92, SGSH, KRT8, COX10, TAFA5, AKAP10, LIN52, AURKA, ZNF653, INPP5J, KLHL33, SERINC3, HAS3, ZP1, NOL4, CAPRIN2, NKRF, WDR24, FASN, ATP9A, GDE1, INSM1, PDXP, KIAA0753, TMPRSS6, PDXK, GLCE, MED26, UBXN6, TPTE2, ARHGDIA, KCNAB3, JPH3, ZFP91, CLCN5, GGT7, GPRASP1, DOC2A, CDKL1, B4GALT5, DPP3, ACYP1, RPP25, GCH1, RNF24, TMEM35A, CFAP119, GAS6, ZNF526, SLC26A11, ABTB3, WNT3, BAIAP2, RAB9B, MAPRE2, RAC3, RWDD2B, PNPO, MAP1LC3A, CDK5R1, OLFM4, VWA8, FLYWCH1, SHF, TPM1, MBTPS2, ZNF540, PIF1, AHSA1, PNPLA5, PACSIN2, SPRYD4, ZNRF1, DACH1, TBKBP1, HAS1, PHOSPHO1, ENTREP2, PI4KA, PPM1E, NDFIP2, GIT1, CRABP1, SAMD10, PRIM1, ADCY9, TINCR, PTGES3L, CSDC2, HRK, HDAC5, TIMM50, MEX3B, FAM161B, ZNF610, ZNF233, DYNLT3, PIK3R2, UNKL, PLEKHA5, SCARF2, DMKN, ZNF559-ZNF177, DGKE, KLHL22, OTUB2, MAP3K9, KCTD1, SOCS7, SUMO3, CDH3, PPP1R13B, INHBC, CDK8, FAM222B, PAK3, PDCD7, THYN1, RHOF, AP4S1, BICDL2, IGLON5, C17orf100, NKPD1, SPPL3, TOMM40, CDS2, NETO1, RSPH14, FGF9, GLS2, CHGB, ADCYAP1, IDS, TRIP11, THY1, SLC8A2, DNM1L, AP3D1, B9D2, ZNF473, GRIK4, PITPNB, VAT1, ZFYVE1, UBQLN2, NUDT11, KCNJ12, R3HDM4, MED16, ZIK1, NDN, ZNF69, DAGLA, WIF1, IKBKG, MAFG, USP10, PDZD4, SYNGR1, HAP1, KRTAP5-9, MEIS3, SLC35E1, RNMT, SLC25A14, ZNF582, DNAAF9, TMEM132D, EEF2, PRSS36, GPR162, PDZD9, EXOSC6, CABLES2, UBE2S, ARMC7, THRSP, HLF, BCR, TEDC1, AP3B2, DLGAP4, AFG3L2, DPAGT1, ZNF778, SRC, HCN2, CARS1, SPNS2, CHRM5, KIRREL3, CCDC120, MED6, MBOAT7, NXPH3, ZC4H2, TMEM145, ARVCF, KDM2B, USP9Y, APLP2, GDPGP1, CAMKK1, SIN3B, PANX2, RPS6KA5, TANGO2
Column: elife-70779-fig8-data2.xlsx-Raw_enrichment_results-Unnamed_865
Caption: of the adjusted p-value of each term. See also Figure 8—source data 1 and **Figure 8—source data 2**  Enrichment results of the genes in the consensus module (colored ‘turquoise’)

Paper: PMC9005191 (part 82 of 167)
